Gene lists read by software from the paper's tables and supplementary files (Rummagene). Names were converted to human gene symbols, whatever the organism studied; row order is not kept.

Genes (23): TRIM31, TRIM15, TXNDC12, PRSS12, TRIM26, ZNF546, BAHCC1, UQCR10, FASLG, ASCC2, PSMC4, HOOK3, TRIM40, PANK1, NOXA1, ZNF780B, CHRNB3, OLFM1, ENTPD8, TRIM10, MRPS35, NKX1-1, RASL11B
Column: pone.0199003.s005.docx-0-Supplementary_table_4_Genes_with_the_strongest_evidence_of_association_with_lupus_nephritis_among_South_European_SLE_patients_1
Caption: as TRIM26 (p = 2.2E-05), TRIM31 (p = 4E-05) and TRIM40 (p = 6E-05) (**S4 Table**)  Genes with the strongest evidence of association with lupus nephritis among South European systemic lupus erythematosus patients.(DOCX)  Click here for additional data file

Genes (20): FCGR3A, TNIP1, PXK, NMNAT2, IFIH1, FCGR2B, IL12RB2, DGKQ, SLU7, LYST, TNFSF4, ST8SIA4, RASGRP3, NCF2, IL10, PTPN22, STAT4, FCGR2A, RABGAP1L, BANK1
Column: pone.0199003.s004.docx-0-gene
Caption: 202 SNPs with replicated associations with SLE, LN and/or CKD were selected for analysis (S1–**S3**)  Association of previously identified loci with systemic lupus erythematosus.(DOCX)  Click here for additional data file

Genes (21): BLK, WDFY4, TNFAIP3, KDM4C, RPEL1, CCL21, XKR6, HLA-DQA1, ATP5MK, DDX6, BLTP3A, HIP1, LYN, JAZF1, MSH5, ICA1, ETS1, HLA-DRA, IKZF1, IRF5, PRKG1
Column: pone.0199003.s004.docx-1-gene

Genes (19): SLC15A4, CD44, PNP, CD226, SLC22A12, SCUBE1, ITGAM, IRF7, PRR14, SLC12A1, IKZF3, IRF8, ETS1, TRAFD1, CSK, GRB2, UBE2L3, EHF, TYK2
Column: pone.0199003.s004.docx-2-gene

Genes (43): WDR37, PRKAG2, GCKR, SHROOM3, AP5B1, CASP9, ETV5, DAB2, A1CF, PTPRO, CPS1, UBE2Q2, DPEP1, KCNQ1, CERS2, SKIL, SLC34A1, SYPL2, VEGFA, DDX1, TMEM60, SDCCAG8, MPPED2, STC1, WNT7A, TSPAN9, SLC6A13, IGFBP5, LRP2, UNCX, INO80, INHBC, DACH1, UMOD, CACNA1S, NFKB1, ALMS1, TFDP2, PIP5K1B, GATM, WDR72, KBTBD2, SLC22A2
Column: pone.0199003.s002.docx-0-Gene
Caption: 202 SNPs with replicated associations with SLE, LN and/or CKD were selected for analysis (**S1**)  Association of previously identified loci with estimated glomerular filtration rate (eGFR).(DOCX)  Click here for additional data file

Genes (7): BCAS1, NFATC1, SIPA1L3, SLC47A1, BCAS3, TP53INP2, SLC7A9
Column: pone.0199003.s002.docx-1-Gene

Paper: PMC6023154
